Paper: PMC5735091
Source: Rummagene, which extracts columns of genes from supplementary tables. Genes are given as human symbols even where the study used another organism, and not in the table's order.

Column: 41598_2017_17723_MOESM7_ESM.xlsx-aDNA-Analysis_SnpEff-Gene_name
Caption: represents individuals with tooth furrows. More detailed summaries can be found in Supplementary Data S1–**S6**  Supplementary Dataset S6
Genes (11): MT-ND5, MT-ND4, MT-ND4L, MT-ND3, MT-ND2, MT-CYB, MT-CO2, MT-CO3, MT-ND1, MT-ND6, MT-CO1
